Paper: PMC8710797
Source: Rummagene, which extracts columns of genes from supplementary tables. Genes are given as human symbols even where the study used another organism, and not in the table's order.

Column: HEP4-6-209-s001.docx-18-Name
Caption: 60 breast cancer samples and 30 lymph nodes; and 34 esophageal adenocarcinomas (Supporting Tables **S1‐S8**)  Supplementary Material  Click here for additional data file
Genes (8): F7 F3 F8 ATP5PF F2 F5 F10 F9
